Paper: PMC7281707
Source: Rummagene, which extracts columns of genes from supplementary tables. Genes are given as human symbols even where the study used another organism, and not in the table's order.

Column: pharmaceuticals-13-00094.nxml--Target
Caption: Collaboratory for Structural Bioinformatics Protein Data Bank (RCSB-PDB) (https://www.rcsb.org/). The data are summarized in **Table 6**  The selected PDB structures for each anticancer drug targetEGFRc- KitIGFR1Notch 1PTENPI3KCDK4PARP1CA-II
Genes (6): CDK4, CA2, PTEN, FCGR1A, EGFR, PARP1
